Paper: PMC7012612
Gene lists read by software from the paper's tables and supplementary files (Rummagene). Names were converted to human gene symbols, whatever the organism studied; row order is not kept.

Column: elife-51089-supp6.xlsx-Full_Branch-Site_Model_Results-Gene
Caption: we find relatively fewer such genes, no evidence of positive selection among them (see **Supplementary file 6**)  Branch-site model tests for positive selection results.Results from branch-site model tests on genes to detect genes under positive selection in species at both extremes of the 3L and ELL phenotypes
Genes (124): RNF207 SIDT1 ASB6 PRR14L LINS1 CEP20 ISG20L2 SLC35G6 SETX SPATA4 CEP350 SLC25A11 ARHGEF25 RYR3 KIAA1614 ZP4 CKM MDN1 OR10A4 B3GALNT2 SLC4A1 SALL4 KMT2C C3AR1 OGG1 TSPAN33 ZNF672 FBXO36 CCNB3 TET1 IL17RC DMPK HELLS PKHD1 METTL18 RNF213 SSH2 OSGIN2 DNMBP PRDM12 SLC36A4 EFCAB6 KNTC1 OR51Q1 ENTHD1 ACTRT2 DRC1 LRTM3 COL28A1 APOLD1 OSBPL2 BRWD1 ZSCAN16 OR51G1 NFATC2 NEFL NEB BHLHE40 CASP10 CRIM1 RCCD1 SULF1 TKT ANGPT1 PRKCH NRG4 SLC26A11 ELF4 PP2D1 DRAM1 XCR1 SEC14L4 TTF1 CDH19 MAP3K4 KRT10 LPAR2 C2orf81 DNAJA4 NACA UBA5 CA14 DHCR24 NUP214 PARD6B CD101 MFRP MYH4 RGS22 OMP MYH13 STX1A DDX31 KIF24 FAM186B RTTN ABCF3 TSSK6 LCOR SOCS6 PAPPA2 PERP TEX36 SASH1 AK5 ESCO2 WWC3 MPHOSPH9 C18orf63 IGSF10 SDCCAG8 MYL1 ABCB4 TACC2 VWA3A ALPK2 ATP2B1 LRRN1 CEP164 TMLHE WWTR1 AKAP13 GCNT7 HEPACAM

Column: elife-51089-supp6.xlsx-3L_PC1_Neg_Cor_BS_Results-Gene
Genes (77): SETX CEP164 BHLHE40 KMT2C MPHOSPH9 KNTC1 WWC3 ESCO2 C2orf81 OGG1 UBA5 ISG20L2 MAP3K4 CASP10 GCNT7 CDH19 AKAP13 TEX36 RTTN RNF207 DDX31 VWA3A BRWD1 PAPPA2 RCCD1 SALL4 NRG4 C18orf63 IGSF10 CA14 TTF1 ZP4 SLC26A11 EFCAB6 ELF4 CEP20 WWTR1 NUP214 XCR1 CRIM1 ENTHD1 FBXO36 LRTM3 KIAA1614 PARD6B C3AR1 ZNF672 LPAR2 CCNB3 RGS22 FAM186B MFRP TACC2 SPATA4 SDCCAG8 LCOR HELLS TMLHE OSBPL2 CD101 B3GALNT2 CEP350 ARHGEF25 RNF213 SASH1 SOCS6 PP2D1 ZSCAN16 NFATC2 ALPK2 LINS1 ASB6 IL17RC DRC1 TET1 LRRN1 METTL18

Column: elife-51089-supp6.xlsx-3L_PC1_Pos_Cor_BS_Results-Gene
Genes (29): SIDT1 DHCR24 KRT10 OR10A4 ABCB4 SEC14L4 RYR3 OR51Q1 SULF1 NEFL NEB PRKCH STX1A PERP PRDM12 ABCF3 OR51G1 MYH4 SLC4A1 TSSK6 COL28A1 SLC25A11 MYH13 AK5 OMP CKM TKT TSPAN33 MYL1

Column: elife-51089-supp6.xlsx-ELL_PC2_Neg_Cor_BS_Results-Gene
Genes (9): PRR14L PKHD1 DMPK SSH2 DNMBP KIF24 NACA SLC36A4 MDN1

Column: elife-51089-supp6.xlsx-ELL_PC2_Pos_Cor_BS_Results-Gene
Genes (9): ATP2B1 HEPACAM ANGPT1 ACTRT2 OSGIN2 APOLD1 SLC35G6 DRAM1 DNAJA4

Column: elife-51089-supp6.xlsx-BS_Model_Background_Test-Removed_foreground_branches_prior_to_running_tests
Genes (8): CCNB3 LRTM3 SLC35G6 LINS1 C2orf81 XCR1 COL28A1 TACC2
